Paper: PMC12111747
Source: Rummagene, which extracts columns of genes from supplementary tables. Genes are given as human symbols even where the study used another organism, and not in the table's order.

Column: genes-16-00478.nxml-Table_3-Category
Genes (5): SETD5 CHD8 NLGN1 SHANK3 ASH1L
